Source: Rummagene, which extracts columns of genes from supplementary tables. Genes are given as human symbols even where the study used another organism, and not in the table's order.

Genes (7): APC BRAF ERBB2 KRAS MET PRKN TP53
Column: 41598_2019_47708_MOESM2_ESM.xlsx-Sup_Table1-Unnamed_12
Caption: Supplementary Tables 1-7

Genes (121): ACP3 ACVR2A ADAMTS12 ADAMTS4 ADGRL3 AMOTL1 APC ARF4 ARHGAP5 ARID1A ARSG ATP10D B2M BMERB1 BMPR2 BRAF BTNL8 CACNG3 CAMKV CARD11 CCDC15 CDC27 CDH10 CDH12 CDH8 CHEK2 CLEC18C CNTN6 CPSF6 CRTC1 CUL2 DACH2 DCHS2 DKK2 DKK4 DNMT1 DOCK3 DOK5 EDNRB EHD3 ERBB2 ERBB3 F8 FAM135B FBXW7 GAS2L2 GRIA1 HLA-B HPSE2 HYDIN ICA1 IL1RAPL2 KCNH7 KIF14 KIF18A KLHL5 KLK2 KRAS LARP4B LRRC7 LRRIQ1 MECOM MGA MNDA MYH8 MYO16 MYO3A MYOM1 NLGN4X NRAP NRAS OR2K2 OR2T33 PCBP1 PGM5 PIK3CA PKHD1 POSTN PPP2R1A PPP2R2B PRDM9 PTEN RNF43 RPAP2 RPL22 RYR3 SACS SCN1A SDK1 SFI1 SFPQ SGCG SGSM1 SLC26A7 SMAD2 SMAD4 SPTY2D1 STAG1 STIM2 SULT1C4 SYNE1 TCF12 TCF7L2 TEKT5 TNFRSF10C TP53 TPTE TRIM23 TRIM48 TRPM2 TSPOAP1 TTLL2 TTN UGT8 USP34 XYLT2 ZCWPW2 ZNF395 ZNF585A ZNF625 ZNHIT6
Column: 41598_2019_47708_MOESM2_ESM.xlsx-Sup_Table5-Unnamed_1
Caption: Supplementary Tables 1-7

Genes (132): ACP3 ACVR2A ADAMTS12 ADAMTS4 AHNAK2 ALCAM AMOTL1 APC ARF4 ARHGAP36 ARHGAP5 ARID1A ARSG B2M BMERB1 BMPR2 BRAF BTNL8 CACNA1F CACNG3 CAMKV CAPN14 CARD11 CCDC15 CCDC22 CDH10 CDH12 CDH8 CNTN6 CPSF6 CRTC1 CSDE1 CUL2 DACH2 DCHS2 DKK2 DKK4 DNMT1 DOCK3 DOK5 EDNRB EHD3 ERBB2 ERBB3 F8 FAM135B FBXW7 GAS2L2 GRIA1 HPSE2 ICA1 IL1RAPL2 ITGA1 KCNH7 KIF14 KLHL5 KLK2 KRAS LARP4B LRRC7 LRRIQ1 MANF MAP3K21 MATN2 MECOM MGA MNDA MYH8 MYO16 MYO3A MYOM1 NFYC NRAP NRAS NUP160 OR2K2 OR2T33 ORC4 PAPOLB PCBP1 PGM5 PIK3CA PKHD1 POLB POSTN PPP2R1A PPP2R2B PRDM9 PTER RNF43 RNF44 RPAP2 RPL22 RYR3 SACS SCN1A SDK1 SFI1 SFPQ SGCG SGSM1 SGSM2 SLC26A7 SLC43A3 SMAD2 SMAD4 SPAG17 SPTY2D1 STAG1 STIM2 SYNE1 TCF12 TCF7L2 TCP11L1 TEKT5 TNFRSF10C TONSL TP53 TRAIP TRIM23 TRIM48 TRPM2 TSPOAP1 TTLL2 TTN UGT8 USP34 XYLT2 ZCWPW2 ZNF395 ZNF625 ZNHIT6
Column: 41598_2019_47708_MOESM2_ESM.xlsx-Sup_Table6-Unnamed_2
Caption: Supplementary Tables 1-7

Paper: PMC6687711
